Gene lists read by software from the paper's tables and supplementary files (Rummagene). Names were converted to human gene symbols, whatever the organism studied; row order is not kept.

Genes (7): BMS1, DEFB108B, KRT6A, NF1, POTEG, ZNF705A, ZNG1A
Column: MGG3-7-e880-s002.docx-0-Gene
Caption: the same somatic variants were detected in Patients II‐1 and II‐4 ( Supplementary Table **S2**)  Click here for additional data file

Paper: PMC6732316
